Paper: PMC11326701
Source: Rummagene, which extracts columns of genes from supplementary tables. Genes are given as human symbols even where the study used another organism, and not in the table's order.

Column: ppat.1012291.s012.pdf-0-Gene
Genes (16): ACTB, CDKN1A, CXCL8, IFIH1, IL6, MAVS, MFN1, MKI67, MMP3, MMP9, OPA1, RIGI, STING1, TNF, TNFRSF1A, TNFRSF1B
